Paper: PMC8410071
Gene lists read by software from the paper's tables and supplementary files (Rummagene). Names were converted to human gene symbols, whatever the organism studied; row order is not kept.

Column: elife-67259-fig3-data1.xlsx-Fig_3e_data-Unnamed_0
Caption: Numerical data that are represented in Figure 3
Genes (6): POU5F1 MMP2 HAND1 NANOG SDC1 TP63

Column: elife-67259-fig1-figsupp1-data1.xlsx-Fig_1-Fig_Supp_1b-Unnamed_0
Caption: Numerical data that are represented in Figure 1—figure supplement 1
Genes (11): POU5F1 KLF5 SOX2 KLF4 PAX6 TFCP2L1 TBXT SOX17 DPPA5 DPPA3 NANOG

Column: elife-67259-supp2.xlsx-qPCR_primers-Target
Caption: **Supplementary file 2**  Table of primer sequences for RT-qPCR
Genes (27): POU5F1 SDC1 KLF4 LEFTY1 DPPA3 SOX2 NANOG DNMT3L HMBS HAND1 ITGA6 DPPA5 HLA-G LEFTY2 SMAD7 KRT7 TFCP2L1 SMAD3 SOX17 NODAL TBXT MMP2 TP63 SMAD2 KLF5 RPLP0 PAX6
